Gene lists read by software from the paper's tables and supplementary files (Rummagene). Names were converted to human gene symbols, whatever the organism studied; row order is not kept.

Genes (1399): ABCE1, ABHD16B, ABHD17A, ABHD17B, ABI3BP, ABL1, ABL2, ABRA, ACAD11, ACAT1, ACSL1, ACSM2B, ACTA1, ACTC1, ACTN1, ACTR8, ACVR1C, ACVR2B, ADAD2, ADAMTS1, ADAMTS2, ADAMTS7, ADGRE1, ADIPOQ, ADNP2, ADRA1A, ADRB1, AEN, AGBL4, AGO2, AGO3, AGR2, AGXT2, AHCYL1, AHDC1, AHNAK, AICDA, AKAP12, AKIRIN1, AKR1C1, AKR1C2, ALAD, ALDH18A1, ALG2, ALG5, ALKBH8, AMBP, AMHR2, AMPD2, ANK1, ANK2, ANKHD1, ANKK1, ANKRD13C, ANKRD44, ANKRD53, ANKS1B, ANO3, ANO6, ANP32B, ANXA13, APOB, APOBEC3A, APOL2, APOL3, APOL4, APOL5, APOLD1, APOOL, ARF3, ARF4, ARFGEF2, ARHGAP17, ARHGEF10, ARHGEF15, ARHGEF26, ARHGEF7, ARID4A, ARID5B, ARIH1, ARL3, ARL4C, ARL5A, ASB7, ASB8, ASNS, ASPNAT, ATF5, ATL2, ATP10B, ATP11C, ATP13A3, ATP1B3, ATP1B4, ATP2A2, ATP6AP2, ATP6V0E1, ATP6V1E2, ATP6V1G1, ATP8B4, ATRX, AVIL, B4GALT6, BACE2, BAG2, BAG3, BAGE3, BAGE4, BAGE5, BANP, BBOF1, BBX, BCAN, BCL6B, BDP1, BEND6, BHLHE40, BHMT2, BICD1, BICD2, BLTP1, BMP10, BMPR1A, BMPR2, BOD1L1, BPIFA1, BPIFB2, BPTF, BRD3, BRI3BP, BRMS1L, BRWD1, BRWD3, BSDC1, BTN1A1, BTN3A2, BTNL9, BZW1, BZW2, C10orf71, C14orf132, C19orf25, C1QTNF9, C1R, C3, C4B, C4orf33, C5orf22, C5orf24, C6orf163, C6orf89, C9orf43, C9orf72, CA12, CAB39L, CABLES2, CABYR, CACNA1E, CADM1, CADPS2, CAMKK2, CAMLG, CAP1, CAPN5, CARD8, CARF, CASP6, CAT, CAV1, CAV2, CAVIN1, CBLN1, CBLN4, CBR1, CBR3, CBX5, CCBE1, CCDC142, CCDC15, CCDC186, CCDC3, CCDC66, CCDC68, CCDC69, CCDC71, CCDC78, CCDC8, CCDC86, CCDC88A, CCL16, CCL2, CCL23, CCN4, CCNB1IP1, CCNH, CCNYL1, CCPG1, CCSAP, CCT6A, CD14, CD248, CD28, CD63, CD82, CD8B, CDA, CDAN1, CDC14A, CDC37L1, CDC42BPA, CDC42EP3, CDC42SE1, CDH24, CDK19, CDK9, CDKAL1, CDKL1, CDKL3, CDKN1A, CDKN2A, CEACAM5, CEACAM6, CELF1, CELF2, CELF6, CELSR3, CEMIP, CEP126, CEP162, CEP290, CEP295, CEP76, CEP83, CEP85L, CERS6, CES2, CFAP54, CFAP58, CFC1, CFLAR, CH25H, CHD9, CHEK2, CHL1, CHM, CHMP1B, CHMP2B, CHRND, CHST1, CHST12, CHST15, CHTF18, CHURC1, CIDEA, CLCN4, CLDN18, CLEC14A, CLEC4D, CLPB, CLTRN, CNN1, CNNM3, CNOT9, COBLL1, COL2A1, COL4A4, COL5A1, COL8A2, COL9A1, COL9A2, COPS4, COPS9, COPZ2, CORO2A, CPM, CPQ, CPT1A, CRABP2, CRCP, CREB1, CREB3L1, CREM, CRTAP, CSH1, CSNK1A1, CSNK1G1, CSPP1, CTBP2, CTNNAL1, CTTNBP2NL, CXCL12, CXCL13, CXCL8, CXXC5, CYB561, CYB561D1, CYP19A1, CYP1B1, CYP2A6, CYP2A7, CYSLTR1, CYTH3, DACH1, DAPK1, DBF4, DBF4B, DBR1, DBT, DCAF10, DCAF11, DCAF16, DCT, DCUN1D5, DDO, DDX17, DDX21, DDX51, DDX56, DDX6, DENND2C, DENND4C, DERL1, DESI2, DGAT2, DGCR8, DHRS7, DHX57, DLC1, DLEU7, DLK1, DNAAF10, DNAH11, DNAH6, DNAJB14, DNAJB9, DNAJC3, DNAJC30, DNASE1, DNHD1, DNM1, DPEP1, DPF1, DPYS, DSG3, DSN1, DSTN, DSTYK, DTX1, DUSP3, DUSP5, DYNC1LI2, DYRK2, EBF4, EDN1, EEF2K, EFCAB3, EFHD1, EFR3A, EGFLAM, EID1, EIF2AK2, EIF2AK3, EIF2S2, EIF3A, EIF4B, ELAVL3, ELOVL7, ELP3, EMC4, EMCN, EMX1, EMX2, EN2, ENPP5, ENTPD3, EP300, EPB41L4A, EPB41L5, EPC1, EPHA10, EPHB2, EPS8, ERC1, ERC2, ERG, ERH, ERLEC1, ERO1B, ERP44, ESR1, ETS1, ETV6, EVC, EXO5, EXOC8, EZR, F11R, F13A1, F2R, FAM107B, FAM114A1, FAM120A, FAM135A, FAM161B, FAM204A, FAM222A, FAM78A, FASLG, FBXO11, FBXO38, FCGBP, FCN1, FDCSP, FER1L5, FEZ2, FGD3, FGD4, FGF18, FHL2, FIP1L1, FKBP3, FKRP, FLI1, FOLR3, FOSL2, FOXG1, FOXP2, FOXRED2, FRAS1, FSCN2, FUBP3, FUT5, FUT8, FUZ, FYRD1, FZD2, FZD9, GABRA1, GABRB3, GADD45B, GALM, GALNT7, GAPDHS, GAREM2, GAS2, GAST, GATA3, GATA4, GATM, GCNT3, GDAP1, GDF3, GDNF, GDPD1, GDPD3, GFPT2, GFRA3, GHRL, GIGYF1, GIMAP1, GIMAP8, GIPC2, GJB2, GLIS3, GLRX3, GLTP, GLYATL2, GNA14, GNAS, GNB5, GNG11, GNL3L, GOLGA2, GOLGA3, GOSR2, GOT2, GPANK1, GPATCH11, GPC3, GPR161, GPR68, GPR88, GPRIN2, GPT2, GRM8, GSC2, GSDMC, GTF2A1, GTF2B, GTF2H2, GTF2H3, GTPBP3, GUCA2A, GXYLT1, GYPE, H1-4, H2AC17, H2BW1, H4C2, H4C3, H4C5, H6PD, HACD2, HAL, HAND2, HAS1, HDAC7, HDGFL1, HDLBP, HEBP2, HERC4, HEY1, HGD, HHLA2, HIF1A, HIF3A, HIP1, HIPK2, HLA-DRB1, HLA-DRB3, HLTF, HM13, HMX1, HNF4A, HNRNPA2B1, HNRNPAB, HOOK3, HOXA10, HOXA2, HOXA5, HOXB4, HOXD10, HP1BP3, HPS1, HSPB1, HSPB3, HSPB7, HTN3, HTR5A, HTR6, HTT, HYCC2, IARS1, IDH3A, IER3, IFIT3, IFITM1, IFNA13, IFNA16, IFNA6, IFNAR2, IFRD1, IFT38, IGF2BP2, IGFBPL1, IGLL1, IHH, IL12A, IL13RA2, IL1R2, IL1RAP, IL2, IL20RB, IL27RA, IL37, IL6, IL7, IL7R, ILRUN, ING4, INTS3, IPMK, IPO7, IPPK, IQCC, IRAK1BP1, IRAK3, IREB2, IRF2, IRF4, IRX1, IRX4, ISG20L2, ISY1, ITGA10, ITGA9, ITGAD, ITIH5, ITM2A, IVD, JAKMIP2, JMJD6, JMY, JPH3, KATNAL1, KCNA7, KCNJ5, KCNK12, KCNMA1, KCNN3, KCNQ2, KCNQ4, KCTD20, KDELR3, KDM4D, KIAA0232, KIAA0319L, KIAA0825, KIAA1549, KIF1B, KIF27, KIRREL1, KITLG, KLF1, KLF13, KLF17, KLF2, KLF4, KLF5, KLHL9, KLK14, KMT5B, KPNA1, KPNA2, KRABD4, KRT6A, KRT6C, KRT7, KTN1, LAMB1, LAPTM4B, LARP1B, LARP4, LAS1L, LDHA, LEF1, LEMD1, LEPR, LFNG, LGI1, LIMS3, LIPH, LMCD1, LMO7, LNPEP, LONP2, LOXL1, LOXL3, LPP, LRRC37A, LRRC3B, LRRC58, LRRC59, LRRFIP2, LRRK2, LRRN2, LSAMP, LY6G6D, LYRM2, LYSMD4, MACF1, MAN1A2, MAN1C1, MAP2, MAP2K1, MAP2K7, MAP3K7CL, MAP3K8, MAP3K9, MAP4K2, MAP4K5, MAPK6, MAPKBP1, MAPRE1, MARVELD2, MAS1L, MAST2, MASTL, MAT2A, MBNL3, MDM4, MED11, MEDAG, MEF2A, MEGF11, METTL25, MGA, MGAM, MGAT4A, MIA2, MIB1, MIER1, MIMS1, MINDY2, MLLT11, MLLT3, MMADHC, MMP1, MMP24, MMP3, MMRN2, MN1, MORF4L2, MOSMO, MOSPD1, MPC1, MPZL1, MR1, MRAP, MRGPRX2, MRPL15, MRPL20, MRPL44, MSC, MSTO1, MT1A, MT1H, MT1M, MT1X, MTCL2, MTDH, MTHFD2, MTIF3, MTMR8, MTO1, MTRFR, MUC5AC, MX1, MX2, MXD1, MXD4, MYBPH, MYC, MYLIP, MYO1D, MYOM2, NACC2, NAMPT, NAPG, NAV2, NBEAL1, NCS1, NDUFAF1, NDUFAF5, NDUFC2, NDUFS1, NEK1, NEK3, NEUROG2, NFATC3, NFIX, NFKBIB, NFX1, NGF, NIBAN1, NIN, NIPA2, NIPBL, NIPSNAP2, NIT2, NKIRAS1, NKX3-1, NLGN4Y, NLK, NLRP14, NLRP3, NMS, NMUR1, NNMT, NOL9, NOP14, NOP56, NOTCH1, NPHP3, NPR3, NPTX1, NPY2R, NQO1, NR1H4, NR2E3, NR2F1, NR4A2, NRDE2, NRG3, NRN1, NRP1, NT5DC1, NTF4, NTN1, NTN3, NUDT4, NUP98, NUSAP1, NXPE3, NXPE4, OAT, OBSCN, OGA, OGG1, OPCML, OPTN, OR2T6, OR4X2, ORAI2, ORC4, ORMDL2, OSBPL1A, OSM, OSR2, OVOL1, P2RX7, P2RY1, P2RY12, P4HA1, PABIR2, PABPC3, PACS1, PAFAH2, PALM2AKAP2, PANX1, PAPOLG, PAPPA, PAQR8, PCDH7, PCDHA10, PCDHA7, PCDHGA10, PCDHGA2, PCGF3, PCGF5, PCP4, PCSK1, PCSK6, PDCD7, PDE10A, PDE3B, PDE4C, PDE6B, PDLIM5, PDLIM7, PDPR, PEG3, PELO, PEX26, PFDN2, PFKFB1, PGBD4, PHACTR4, PHAX, PHF14, PHGDH, PIEZO2, PIK3R3, PIM1, PINX1, PIP4K2A, PJA2, PKN2, PLA2G12A, PLA2G2A, PLAA, PLAAT1, PLAU, PLAUR, PLCG1, PLCXD2, PLCXD3, PLEC, PLEKHA3, PLEKHA6, PLEKHB2, PLEKHG3, PLIN3, PLOD2, PLSCR1, PLXNA4, PLXNC1, PNPLA8, POGLUT3, POLH, POLR3H, POU2F1, POU5F1, POU6F1, PPARA, PPFIA1, PPFIA2, PPFIBP1, PPIAL4A, PPIC, PPID, PPIF, PPIL3, PPM1B, PPM1F, PPM1K, PPP1R3D, PPP2R1B, PPP3CA, PPP3R1, PPP4R3C, PRAC1, PRDM1, PRDM5, PRDX1, PRDX4, PRKAB2, PRKAG2, PRR14L, PRRG4, PRRT1, PRRX1, PRSS50, PSAT1, PSD2, PSIP1, PSMB1, PSMB2, PSMB5, PSMC2, PSMD10, PSMD11, PSMD14, PTCD2, PTCH1, PTGFRN, PTH2R, PTHLH, PTPN1, PTPN2, PTPRA, PTPRB, PTPRD, PTPRE, PTS, PURB, PWWP2B, PXMP4, QPCT, RAB1A, RAB29, RAB2A, RAB3C, RAB5IF, RAB7A, RABAC1, RABEP1, RABGAP1, RAC1, RAD1, RALA, RALB, RANBP9, RAP1A, RASA2, RASA4, RASD1, RASSF8, RAX2, RBBP6, RBM42, RBP4, RCAN1, RCBTB2, RDH10, RDX, REG4, RER1, RESF1, REXO2, RFK, RFWD3, RGMB, RGPD5, RGS2, RGS4, RGS9BP, RHBDF1, RHEB, RHOBTB3, RHOG, RHOJ, RHOQ, RHOU, RINT1, RIOK1, RIT2, RLIG1, RMC1, RNF128, RNF138, RNF141, RNF213, RNPEP, ROCK2, RORA, RP9, RPA4, RPAP2, RPP14, RPP30, RRAGD, RRAS2, RSRC1, RSRP1, RTEL1, RTN4, RUNX1T1, RWDD1, RXYLT1, S1PR2, S1PR3, S1PR5, SAA1, SAA2, SACS, SALL1, SALL4, SAMD3, SAMD7, SAMD8, SAMD9L, SANBR, SAR1B, SATB2, SAV1, SBDS, SCARB1, SCARF1, SCGB1A1, SCNN1G, SCP2, SCPEP1, SCRN2, SDHAF4, SEC23B, SEC23IP, SEC31A, SEMA5A, SEMA6A, SEMA6D, SERBP1, SERPINA12, SERPINA3, SERPINA5, SERTAD3, SESTD1, SETD6, SETD7, SETD9, SFR1, SFT2D2, SH3PXD2A, SHC1, SHISA4, SIGLEC10, SKP2, SLC11A2, SLC12A6, SLC15A1, SLC16A1, SLC16A5, SLC16A8, SLC16A9, SLC17A1, SLC25A36, SLC25A40, SLC30A1, SLC30A7, SLC35A3, SLC35D3, SLC35G5, SLC38A1, SLC39A11, SLC39A7, SLC40A1, SLC41A2, SLC43A1, SLC5A3, SLC7A1, SLC7A10, SLC7A11, SLC7A2, SLC7A5, SLCO1B3, SLCO1C1, SLFN13, SLITRK6, SLMAP, SLN, SLX4IP, SMAD2, SMAD5, SMAD9, SMARCC2, SMCHD1, SMG1, SMIM14, SMOC1, SMS, SNAPIN, SNX13, SORCS3, SOSTDC1, SOX5, SPAG11B, SPAG4, SPATA13, SPATS2, SPI1, SPINK1, SPMAP2, SPOCK2, SPSB1, SPTBN1, SPTLC1, SRA1, SRGAP2, SRP72, SRPK1, SSMEM1, SSR4, SSTR1, ST7L, ST8SIA2, STAG2, STAT2, STAT3, STAU2, STEAP2, STIM2, STK17B, STON2, STOX2, STRN3, STT3B, STX2, STX3, STYX, SUCLA2, SUGCT, SUMF2, SUV39H2, SV2B, SYCP3, SYDE2, SYNC, SYNCRIP, SYNGR1, SYNGR3, SYNJ2BP, SYNPO2, SYT1, TAC1, TAF1, TAF15, TAF3, TAFA3, TAOK1, TAP2, TARS2, TAS2R4, TAS2R40, TASOR2, TBC1D23, TBL1X, TBL1XR1, TBX15, TBX2, TBX21, TCAF1, TCEAL1, TCEANC2, TCF4, TCHH, TCN1, TEAD3, TEKT4, TFPI, TGFBR1, TGFBR3, TGM5, TGM6, THAP6, THBD, THBS1, THBS2, THG1L, THSD1, TIAM1, TIE1, TIFA, TIMM23, TLCD5, TLL1, TM9SF2, TMA7, TMED10, TMED3, TMEM117, TMEM127, TMEM135, TMEM140, TMEM14C, TMEM154, TMEM165, TMEM170A, TMEM181, TMEM182, TMEM204, TMEM42, TMOD3, TMOD4, TMPRSS3, TMTC2, TMX4, TNC, TNFAIP3, TNFAIP6, TNFSF10, TNMD, TNNT3, TNRC6B, TOR4A, TP53INP2, TPCN1, TPPP2, TPT1, TRAM2, TRARG1, TRIB2, TRIM16, TRIM17, TRIM34, TRIM5, TRIM52, TRIM56, TRIM7, TRPC4, TRPM1, TRPM7, TRPM8, TSLIG3A, TSPAN16, TSPAN3, TSPAN31, TSR1, TTBK2, TTC17, TTYH1, TUBA1A, TUBAL3, TUBD1, TXLNG, TYW3, UAP1, UBAP2, UBC, UBE2F, UBE2J1, UBE2K, UBE2NL, UBE2O, UBE2R2, UBE2T, UBFD1, UBIAD1, UBQLN1, UBR1, UCHL1, UCHL3, UCMA, UCN3, UCP3, UGGT1, UNC13C, UNC5A, UNKL, UPF1, UPP1, UQCC2, UQCRFS1, URI1, USP26, USP43, UTP15, UXS1, VANGL1, VDAC1, VEGFA, VENTX, VEPH1, VEZF1, VGLL2, VKORC1, VTI1A, WDCP, WDFY3, WDR17, WDR26, WDR73, WDR82, WFDC8, WIPI2, WWC2, XAF1, XBP1, XPNPEP3, XPO7, XXYLT1, YARS1, YBX3, YEATS2, YLPM1, YPEL5, YWHAH, YWHAZ, ZBTB20, ZBTB21, ZBTB3, ZBTB32, ZBTB37, ZBTB43, ZC3H10, ZCCHC7, ZCRB1, ZDHHC12, ZDHHC22, ZEB2, ZFAND5, ZFC3H1, ZFP36, ZFP64, ZKSCAN1, ZMAT1, ZMAT4, ZMYND8, ZNF114, ZNF136, ZNF14, ZNF169, ZNF22, ZNF224, ZNF234, ZNF248, ZNF253, ZNF257, ZNF264, ZNF28, ZNF287, ZNF292, ZNF326, ZNF345, ZNF346, ZNF366, ZNF37A, ZNF394, ZNF395, ZNF397, ZNF398, ZNF407, ZNF420, ZNF426, ZNF428, ZNF439, ZNF440, ZNF441, ZNF479, ZNF501, ZNF514, ZNF528, ZNF549, ZNF551, ZNF552, ZNF566, ZNF577, ZNF607, ZNF608, ZNF611, ZNF616, ZNF644, ZNF652, ZNF66, ZNF660, ZNF667, ZNF669, ZNF681, ZNF703, ZNF708, ZNF709, ZNF71, ZNF775, ZNF785, ZNF791, ZNF800, ZNF91, ZNF93, ZRANB3, ZRSR2
Column: JCMM-28-e70107-s010.xlsx-Sheet1-Gene

Genes (1297): AADAT, ABCA8, ABCC3, ABCF2, ABHD17A, ABHD6, ABTB1, ACAA2, ACACB, ACAD10, ACADL, ACAT1, ACCS, ACE, ACOT12, ACSF3, ACSS1, ACTN4, ACVR2B, ACYP1, ADAM21, ADAMDEC1, ADAMTS13, ADAMTS17, ADAMTS7, ADAMTS8, ADCK5, ADCY1, ADCYAP1, ADD3, ADGRA3, ADGRG6, ADM5, ADORA3, ADRA1A, AFDN, AFMID, AGBL2, AGER, AGPAT3, AGTPBP1, AHNAK, AK1, AK7, AKAP9, AKTIP, ALDH16A1, ALDH8A1, ALG12, ALKBH4, ALLC, ALOX15, ALS2CL, ANAPC2, ANAPC4, ANGPTL1, ANKFY1, ANKH, ANKRD11, ANKRD23, ANKRD29, ANKRD34A, ANKRD34C, ANKRD9, ANKS3, ANKS6, ANKZF1, ANO1, ANO2, ANOS1, AP1G2, AP2A1, APBB2, APC, APEX2, APOA1, APOBEC1, APOBR, APOL4, AR, ARFGEF3, ARGLU1, ARHGAP29, ARHGAP4, ARHGEF10, ARHGEF19, ARHGEF26, ARMCX4, ARMH1, ARNT, ARPP21, ARRB1, ARRDC1, ART1, ASB11, ASB4, ASPA, ATOH7, ATP1A2, ATP6V0A2, ATPSCKMT, ATXN1, ATXN3, AVL9, AVPR1A, BAIAP2, BAIAP2L1, BBIP1, BBS1, BBS4, BCAP29, BCHE, BCL6B, BCR, BDH2, BDNF, BFSP1, BIVM, BMP1, BMP4, BRD3, BRF1, BRF2, BRWD1, BSDC1, BTBD18, BTBD8, BTNL9, C11orf58, C14orf132, C19orf33, C1QTNF2, C1orf116, C3orf18, C5orf63, C6orf163, C8orf34, C8orf82, CABLES1, CACNA1D, CACNA1E, CACNA1H, CACNA1I, CACNA2D2, CADM1, CALD1, CALHM6, CAMK1D, CAMK2G, CAMSAP3, CAPN10, CAPN3, CAPN6, CAPS, CASKIN2, CASP10, CASTOR2, CASZ1, CBFA2T2, CBX8, CCDC102A, CCDC169, CCDC60, CCDC61, CCDC68, CCDC88C, CCND1, CCNL2, CD22, CD2BP2, CD36, CD84, CDC14A, CDC42BPA, CDC42BPB, CDC42EP2, CDH6, CDK12, CDKL1, CDS2, CEACAM1, CEL, CELF4, CENPI, CENPO, CENPV, CEP85, CERS4, CETP, CFAP119, CFAP210, CFAP43, CFAP61, CFAP69, CFAP70, CFAP96, CGGBP1, CHAT, CHD9, CHEK1, CHKA, CHPT1, CHRNA1, CHST9, CIB2, CINP, CIRBP, CIZ1, CLDN15, CLDN18, CLDN3, CLEC12B, CLEC14A, CLSTN2, COG2, COL12A1, COL14A1, COL4A2, COL5A3, COL6A2, COLQ, COPB1, COPB2, COPE, COQ7, COQ8B, COQ9, COX15, COX19, COX4I1, CPLX1, CPM, CPT2, CREBBP, CREG2, CRIP1, CRIP2, CST3, CTDP1, CTDSPL, CTPS2, CTXND1, CUEDC1, CUL5, CUL7, CXXC5, CYLC1, CYP1B1, CYP2F1, CYP2J2, CYP3A43, CYP3A5, CYP3A7-CYP3A51P, CYP4B1, CYYR1, DAAM1, DACH1, DAPK2, DCAF1, DCLRE1A, DCUN1D1, DCUN1D5, DDX55, DEF6, DENND11, DENND2A, DENND2B, DEPDC5, DET1, DGKE, DHRS12, DHX35, DICER1, DIS3L2, DISP1, DLC1, DLEC1, DLL1, DLL3, DLX6, DMAC2L, DMAP1, DMRT1, DMRT3, DMWD, DNAAF1, DNAAF3, DNAAF5, DNAH1, DNAI1, DNALI1, DNASE1, DNM3, DNPEP, DOK5, DOK6, DOP1B, DPF3, DPP6, DPPA4, DPY19L2, DRD2, DST, DTL, DUOX1, DXO, DYM, DYNC2I1, DYNC2LI1, DYNLRB2, EBF2, ECHDC2, ECRG4, ECSCR, EDA, EDNRB, EFCAB12, EFCAB6, EFCC1, EFHB, EGFL7, EHBP1L1, EHD1, EHMT2, EIF2AK1, EIF2AK3, EIF2S2, ELAC1, ELAC2, EML5, EML6, EMSY, ENDOG, ENGASE, ENKD1, ENO2, ENTREP1, EPB41, EPCAM, EPHA4, EPOR, EPS15L1, EPS8L1, EPS8L2, ERAP2, ERBB2, ERBB3, ERN2, ERVFRD-1, ESR2, ESRP1, ETV5, EVPL, EXOC3L4, EXOG, EXOSC2, EZH1, FABP6, FAM124A, FAM149A, FAM162B, FAM167B, FAM184A, FAM229A, FAM3B, FANCC, FANCF, FARP1, FASTK, FAXDC2, FBRS, FBXL13, FBXL15, FBXL20, FBXL8, FBXO17, FBXO21, FBXO9, FCAR, FCHSD1, FGA, FGF5, FGFR3, FGG, FHL1, FIGN, FITM2, FIZ1, FKRP, FLNB, FLT3LG, FLYWCH1, FMNL3, FMO3, FOLR1, FOXA2, FOXD4, FOXJ1, FRMD3, FYB2, FZD2, FZR1, GABBR1, GABRP, GAD1, GAL3ST1, GALE, GALNT17, GALT, GAS6, GAST, GATAD1, GATAD2B, GCAT, GDPD1, GDPD5, GEMIN4, GFER, GFRA1, GFRA2, GIMAP1, GIPR, GNAS, GNG13, GOLGA8A, GOLM2, GOLT1A, GOPC, GPATCH8, GPC3, GPD1L, GPER1, GPR135, GPR162, GPR17, GPX2, GRHL3, GRIA2, GRIA3, GRIK2, GRK7, GRM3, GRTP1, GSDMB, GYPE, H2AJ, HARBI1, HAX1, HBS1L, HCFC1R1, HDAC10, HEATR6, HELQ, HEMK1, HESX1, HEY2, HHEX, HIF3A, HIP1R, HIVEP3, HNRNPUL1, HOXA5, HP1BP3, HPGD, HS3ST6, HSPG2, HTT, HYAL1, HYI, ICMT, IDNK, IFNA16, IFT122, IFT172, IFT27, IFT54, IFT74, IKBKB, IL16, IL17B, IL2, IL36B, IL4, IL5RA, ING4, INKA1, INMT, INPP5E, INSYN2A, INTS10, INTS15, IQCH, IQCK, IQCN, IQGAP3, IRAK2, IRF2BP1, IRX2, IRX3, IRX5, ITGA11, ITGA3, ITGB1BP2, ITGB4, ITIH4, ITPR3, ITSN1, JADE2, JMJD4, JRK, JUP, KANK2, KANK3, KATNB1, KCNC3, KCNC4, KCNH2, KCNJ15, KCNJ8, KCNK1, KCNN2, KCNN3, KCTD1, KDF1, KDM3A, KDM5A, KDSR, KHDC1, KHK, KIAA1217, KIF17, KIF1C, KIR2DS1, KIT, KITLG, KIZ, KLF14, KLHL10, KLHL22, KLHL27, KLKB1, KMT2B, KMT5C, KRI1, KRR1, KRT15, KRT4, KRT7, KRT74, KRTAP19-1, L3MBTL4, LAMA5, LAMB2, LAMP5, LCAT, LCMT2, LDLRAD4, LGALS3, LGALS8, LILRA1, LILRA2, LIMCH1, LIN28B, LIPT1, LMF1, LMOD3, LOXL4, LPAR3, LPCAT4, LPP, LRCH4, LRP1B, LRP3, LRP5, LRPAP1, LRRC1, LRRC3, LRRC46, LRRC56, LRRC71, LRRC75A, LRRN2, LRRN3, LSAMP, LTAP1, LTBP3, LTBP4, LTC4S, LTK, LUC7L3, LY6E, LY9, LYG2, LYL1, LYPD6, LZTFL1, MACF1, MAF, MAGEB4, MAGI1, MAGI3, MAGIX, MAL2, MAOA, MAP2K5, MAP3K12, MAP4K1, MAP4K2, MAP6, MAPK11, MAPRE2, MATCAP1, MCM3AP, MCOLN3, MCUR1, MDM2, MECP2, MED1, MED16, MED26, MED6, MEGF11, MEOX2, METAP1D, METRN, METTL14, METTL15, METTL17, METTL26, METTL6, MIA2, MIB2, MICAL1, MICAL3, MICALL1, MITF, MKNK2, MLYCD, MMP15, MMP24, MMP24OS, MMP28, MORC2, MPPE1, MROH1, MROH8, MRPL4, MRPL42, MRPL43, MRPS26, MRPS34, MRS2, MS4A14, MSLN, MSS51, MTBP, MTERF2, MTG2, MTHFD1L, MTMR1, MTURN, MUC20, MUC6, MVB12B, MVK, MYBBP1A, MYEF2, MYH3, MYLIP, MYO10, MYO15B, MZF1, N4BP2, NAA15, NAA16, NAA30, NAA35, NAALADL1, NAIF1, NAPRT, NARF, NCKAP5L, NCOA3, NCR3, NDOR1, NDUFS4, NEDD4L, NEK3, NFAT5, NFIB, NFIX, NHERF2, NIBAN2, NIPAL3, NKAIN3, NKAPL, NKTR, NKX2-1, NLRP1, NLRP6, NME3, NOC2L, NOL3, NOS1, NPDC1, NPFF, NPIPA1, NPRL2, NPTXR, NQO2, NR2F2, NR2F6, NR4A3, NRCAM, NRG1, NRSN2, NSD3, NSFL1C, NSMCE4A, NSUN5, NSUN6, NT5E, NTN3, NTPCR, NUAK1, NUB1, NUDT3, NUMA1, NUP62CL, NUP88, NVL, NXF3, OBSL1, OCLN, ODAD1, OGFOD2, ONECUT1, OR51E2, OR52A1, ORC2, OSBPL1A, OSBPL6, OTUD4, OVOL2, OXLD1, P2RY1, PABPC1L, PACS2, PAGR1, PANK2, PAOX, PAQR4, PARP10, PARP2, PARP6, PATJ, PAXX, PCDH10, PCDH17, PCGF1, PCMTD2, PCNP, PCP4, PDCD6, PDE1C, PDE6A, PDE9A, PDK4, PDZD2, PDZRN3, PECAM1, PEG10, PEX10, PEX11A, PEX26, PGM5, PHEX, PHIP, PHKG1, PIEZO1, PIN1, PITPNM1, PKDCC, PKIA, PKLR, PKN3, PKP3, PLA2G1B, PLAC9, PLCG2, PLCL2, PLEC, PLEKHH2, PLEKHH3, PLPP7, PLVAP, PLXNA1, PLXNA4, PLXNB1, PML, PMM1, PNISR, PNPLA2, PNPLA4, PNPLA7, POLG, POLI, POSTN, POU2F1, PPFIBP1, PPIL2, PPM1F, PPP1R12B, PPP1R14B, PPP1R14C, PPP1R3C, PPP1R3E, PPP2R2D, PPP2R3B, PRAG1, PRDM6, PRICKLE1, PRICKLE2, PRKCD, PRKCSH, PRLR, PRMT7, PROM2, PRPF40B, PRPSAP1, PRR12, PRR14, PRR18, PRR5, PRRC2B, PRSS12, PRTN3, PTCD2, PTCD3, PTER, PTK2, PTK6, PTPRB, PTPRF, PTPRO, PXMP4, PYDC1, PYGB, QTGAL, RAB25, RAB30, RAB40B, RABEP2, RABGAP1, RABGEF1, RADIL, RADX, RAMP2, RAMP3, RAP1GAP2, RARA, RASAL1, RASL11B, RAVER1, RBCK1, RBFOX2, RBM10, RBM25, RBM26, RBM3, RBM33, RBP2, RCE1, RCOR3, RDH5, RDX, REPS1, REXO2, RGS14, RGS20, RHOBTB2, RHOD, RIPOR1, RND2, RNF112, RNF126, RNF141, RNF144B, RNF150, RNPC3, ROPN1L, RPAIN, RPAP2, RPP14, RPP25, RPRML, RRP9, RSBN1, RSBN1L, RTCA, RTKN, RTKN2, RUFY3, RUNDC1, RUNX1T1, RUSC2, RXFP1, SAC3D1, SACK1C, SACK1G, SALL1, SAMD11, SANBR, SAP30L, SBF2, SBK1, SCIN, SCN4B, SCN8A, SCNN1A, SCYL3, SDC1, SDC3, SDHC, SEC14L4, SEC16B, SEC31B, SELENBP1, SELENOO, SEMA3F, SEMA6A, SEMA6D, SERP2, SESN1, SETD2, SETD4, SETD6, SF3B1, SFRP5, SFTA2, SFTPC, SFTPD, SGCD, SGCE, SGSM3, SH2D3C, SH3GL2, SH3GL3, SH3GLB2, SH3RF2, SHANK2, SHANK3, SHC3, SHD, SHOC1, SHOX2, SHROOM4, SIGLEC16, SIN3B, SIPA1, SIRT2, SIRT5, SIVA1, SIX5, SLC10A3, SLC12A2, SLC12A4, SLC15A2, SLC17A1, SLC17A4, SLC18A2, SLC19A1, SLC22A17, SLC23A3, SLC25A27, SLC25A29, SLC25A42, SLC25A45, SLC27A2, SLC27A5, SLC2A4RG, SLC35B4, SLC35H1, SLC38A10, SLC40A1, SLC46A2, SLC48A1, SLC52A1, SLC5A12, SLC60A1, SLC60A2, SLC66A1, SLC67A2, SLC75A1, SLC7A1, SLC8A1, SLF2, SLFNL1, SLITRK6, SLX4IP, SMCO1, SMDT1, SMO, SMTNL2, SMYD2, SNAPC4, SNRK, SNRNP70, SNTN, SNX2, SORBS2, SOST, SOSTDC1, SOX2, SOX30, SOX4, SPAG16, SPAG17, SPAG6, SPATA18, SPATA33, SPATS2L, SPINK7, SPMIP6, SPP2, SPPL3, SPRING1, SPRR2B, SPRR3, SPTLC3, SRC, SREK1, SRGAP2, SRSF1, SRY, SSH3, ST18, ST3GAL3, ST8SIA5, STAMBPL1, STARD3, STEEP1, STK11IP, STK33, STK40, STOX1, STOX2, STRBP, STXBP2, STXBP6, SUCLG1, SUFU, SUPT6H, SURF1, SURF2, SUSD2, SUSD4, SV2A, SYCE1, SYCP2, SYDE2, SYMPK, SYNE1, SYNJ1, SYT16, SYT17, SYT9, SYTL5, TAF11, TAF15, TANK, TAPT1, TAS2R5, TBC1D13, TBCD, TBCEL, TBL3, TBX2, TBX3, TBX4, TBX6, TCEA2, TCF21, TCF7L2, TCP11L2, TDRD3, TECPR1, TECTA, TEKT1, TEKT2, TEKT3, TERF2, TERT, TEX264, TF, TFEB, TGFBR3, TGOLN2, THAP3, THRA, THUMPD1, TICRR, TIE1, TJP3, TLCD5, TLE5, TLK1, TM4SF5, TMCC2, TMCO4, TMEM121, TMEM125, TMEM144, TMEM17, TMEM204, TMEM229B, TMEM37, TMEM38A, TMEM39B, TMEM50B, TMEM63A, TMEM67, TMEM95, TMUB1, TNFRSF19, TNFRSF25, TNFSF10, TNK2, TNNC1, TNPO1, TNPO3, TNRC6A, TOP3B, TOX4, TP53I11, TP53INP1, TP53TG5, TPCN2, TPH1, TPP2, TPPP3, TPSAB1, TPSB2, TRA2A, TRAF5, TRIM29, TRNAU1AP, TRO, TRPM4, TRPV6, TSC2, TSPAN8, TSPYL1, TSR3, TTBK2, TTC14, TTC17, TTC39A, TTC6, TTLL5, TTLL6, U2AF1L4, UBAC1, UBE2E1, UBE2I, UBOX5, UBR4, UCN, UGT2B17, UNC13A, UNC13D, USF3, USHBP1, USP21, USP34, USP51, USP9X, VAMP4, VAT1L, VGLL1, VILL, VIPR1, VPS13D, VSIG10L, VSTM4, VWA3A, VWA3B, VWF, WDR24, WDR91, WFDC1, WFS1, WHAMM, WHR1, WIZ, WNK1, WNK4, WNT5B, WRAP73, WRNIP1, XAF1, XKR7, XPNPEP3, XRRA1, XXYLT1, YDJC, YIPF2, YJEFN3, YKT6, YME1L1, YPEL1, ZBBX, ZBED2, ZBED8, ZBTB10, ZBTB20, ZBTB44, ZBTB48, ZBTB7C, ZC3H11D, ZC3H8, ZC3HAV1L, ZC4H2, ZCCHC2, ZCCHC3, ZCWPW1, ZDHHC1, ZDHHC11, ZDHHC12, ZFP1, ZFP3, ZFP41, ZFP90, ZFY, ZFYVE28, ZMIZ2, ZMYM3, ZNF17, ZNF182, ZNF207, ZNF224, ZNF226, ZNF248, ZNF254, ZNF264, ZNF268, ZNF276, ZNF284, ZNF3, ZNF30, ZNF324, ZNF334, ZNF341, ZNF358, ZNF362, ZNF366, ZNF382, ZNF395, ZNF398, ZNF408, ZNF425, ZNF428, ZNF44, ZNF440, ZNF462, ZNF500, ZNF503, ZNF521, ZNF541, ZNF546, ZNF559, ZNF57, ZNF570, ZNF598, ZNF608, ZNF614, ZNF616, ZNF658, ZNF677, ZNF681, ZNF75D, ZNF780A, ZNF780B, ZNF786, ZNF789, ZNF793, ZNF814, ZNF821, ZNF827, ZNF84, ZNF844, ZNF91, ZNRF1, ZSCAN9, ZSWIM7, ZSWIM8, ZXDC
Column: JCMM-28-e70107-s003.xlsx-Sheet1-Gene

Genes (607): ABCB6, ABCC3, ABTB1, ACVR2B, ADAMTS15, ADD3, ADH7, ADM, ADORA3, ADRB3, AFAP1L1, AGR2, AHRR, AKAP12, AKAP4, AKR1B1, AKR1B10, AKR1C1, AKR1C3, ALDH3A1, ALKAL2, ALPG, AMELY, AMMECR1, ANGPT1, ANGPTL4, ANKH, ANO4, ANXA10, APELA, AQP4, ARFGEF3, ARHGAP28, ARHGEF7, ASB2, ASCL3, ASRGL1, ATAD2B, ATP6V0A4, ATP6V0D2, ATP6V1B1, AVPR1A, AZGP1, B3GNT6, BAALC, BAGE, BANP, BCAT1, BCL2A1, BDNF, BHMT2, BMP4, BPIFA1, BPIFA2, BPIFB2, BRD4, BRIP1, BROX, BTBD9, C14orf132, C1QTNF4, C21orf58, C22orf42, C3, CA12, CABYR, CACNA2D3, CACNG4, CADM2, CADM3, CALCA, CALCRL, CARD14, CASP2, CASQ2, CBLN4, CBR1, CBR3, CCDC144A, CCDC7, CCL2, CCL20, CCL7, CCRL2, CD101, CD109, CD163L1, CD36, CDC42EP5, CDH2, CDH7, CDKAL1, CEACAM5, CEACAM6, CEMIP, CENPI, CENPV, CFAP65, CGREF1, CHAD, CHDH, CHST1, CIMIP2C, CLDN10, CLDN8, CLEC5A, CLIP4, CLK4, CLMP, CNGB1, CNN3, COBLL1, COL6A1, COL8A1, CPA3, CPE, CPNE4, CRACD, CREB3L1, CRLF2, CRTAM, CRYBG2, CSGALNACT1, CSTA, CTCFL, CTHRC1, CTNNB1, CTXN3, CX3CL1, CXCL14, CXCL2, CXCL8, CYP1A1, CYP1B1, CYP26A1, CYP4F11, CYP4F2, CYP4F3, CYP4X1, CYSRT1, DACH1, DDAH1, DDX17, DEFB1, DENND1A, DEPP1, DHX35, DIRAS2, DLX6, DMD, DNAJC12, DPP10, DPP4, DPY19L1, DPYSL3, DPYSL4, DRD1, DSG3, DTNA, DUOX2, DUOXA2, EGF, ELF5, ELFN2, ENAM, ENG, EPB42, EPHA7, EPHB1, EPO, EPOR, ERP27, EVC, EVC2, EXOG, EXOSC3, F7, FAM20C, FAM3B, FBXO10, FCGR2B, FCN1, FERMT3, FES, FGF18, FGFBP1, FHOD3, FKBP11, FMO2, FN1, FOXA2, FOXI1, FUT3, G6PD, GAD1, GALNT15, GALNT6, GAS6, GCM2, GFRA3, GFRA4, GID4, GJB6, GKAP1, GLS2, GLYAT, GNAS, GPAT3, GPRC5B, GPT2, GPX2, GRIK2, GRM1, GRM5, GSK3B, GSTT2, GSX1, HBD, HBM, HCN1, HEATR1, HELLS, HEPACAM2, HERC1, HES2, HGD, HHIP, HIPK3, HK3, HOXA1, HOXA7, HRK, HS3ST3A1, HSD17B2, HTATIP2, HTR2B, IGF1R, IL19, IL1B, IL1R2, IL1RN, ILDR1, INMT, INPP5B, ITGA5, ITGAX, ITIH5, ITLN1, ITM2A, JAKMIP3, JCAD, JMJD1C, KALRN, KANK2, KAZALD1, KCNA1, KCNC4, KDELR3, KITLG, KLHDC8A, KLHL6, KLK12, KMT2B, KRT13, KRT40, KRT6A, L1TD1, LAG3, LAMA1, LAMA2, LASP1NB, LCAT, LHX6, LILRB1, LILRB3, LIN9, LIPF, LITAF, LOXHD1, LRP2, LRRC31, LSAMP, LSM4, LSS, LTF, LY6D, LYPD3, MAOB, MAP1B, MAPK4, MATN3, MBNL2, MCEMP1, ME1, MEGF6, MEP1A, MESD, MEX3D, MFAP3, MFGE8, MFSD2A, MGP, MICALL2, MIER3, MILR1, MLC1, MLKL, MME, MMP12, MMP19, MMP7, MPPED2, MRC1, MRPL41, MRTFB, MT1M, MTHFD1L, MTHFD2, MUC12, MUC5AC, MUC5B, MUCL1, MYH7B, MYO7B, MZB1, NAP1L3, NAV1, NAV3, NCKAP5, NDUFA10, NEK9, NFASC, NKTR, NMNAT2, NOS3, NOVA1, NPAS3, NPY2R, NQO1, NR0B1, NR1H4, NR4A3, NR5A2, NRP1, NRXN1, NT5DC2, NT5E, NUDT4, NUP133, OBSCN, OPA3, OR10J1, OR1Q1, OR8D2, OSBPL6, OSGIN1, OSM, OVOL1, PANK1, PANX3, PAX1, PAXBP1, PCDH17, PCDH9, PCDHB13, PCDHGB7, PCSK6, PDE4D, PDE7A, PDGFC, PDK4, PDLIM3, PEG10, PEX2, PF4, PFKFB2, PHEX, PHF8, PHLDA1, PIAS2, PIEZO2, PIK3R2, PIR, PKIB, PLA2G7, PLAT, PLEKHA6, PLEKHG4B, PLG, PLK2, PLN, PMAIP1, PNMA2, PNMA6A, POLH, POLR1H, POU2AF1, PPA2, PPM1L, PPP1R16B, PPP4R4, PRKAR2B, PRKG1, PROK2, PROS1, PRSS50, PRX, PSG7, PTGER4, PTGFR, PTGS2, PTHLH, PTP4A3, PTPN11, PTPN21, PTPRH, PYCR1, PYGO1, QTRT2, RAG2, RASAL1, RASAL2, RASGRP4, RBM33, RBMS3, REG3G, RGS12, RHOBTB3, RIPOR3, RNASE6, RNFT2, RPUSD3, RSRC1, RTN4RL1, RUNDC3A, S100A10, S100P, SACK1C, SAGE1, SAMD5, SCARF2, SCEL, SCG2, SCG3, SCGB3A2, SDSL, SEC14L3, SEC63, SEMA5B, SEMA6B, SERPINA3, SERPINB10, SERPINB13, SERPINE1, SESN3, SFN, SFRP2, SFSWAP, SFT2D3, SFTPB, SGCE, SHISA9, SIGLEC11, SIGLEC6, SIX3, SKP2, SLAMF8, SLC16A10, SLC1A2, SLC29A1, SLC2A3, SLC44A5, SLC4A1, SLC51A, SLC6A1, SLC6A13, SLC7A11, SLC7A5, SLC8A1, SLCO1A2, SLIT2, SLITRK4, SLITRK6, SMCO1, SMIM1, SMIM17, SMOC1, SNED1, SOBP, SORCS1, SPDEF, SPHK1, SPINK5, SPP1, SPPL2B, SPRR1A, SPRR1B, SPRR3, SQSTM1, SRPX2, SRSF1, SRSF11, SRSF6, SRXN1, ST3GAL3, ST3GAL6, ST8SIA5, STATH, STEAP4, STK17B, STK32A, STRN3, SVEP1, SYTL4, TACR1, TALDO1, TAOK1, TAS2R1, TBC1D16, TBX15, TCN1, TCTN2, TFF1, TFF3, TFPI, TFPI2, THBS1, THRAP3, THSD7A, TIFAB, TIMP1, TIMP3, TIMP4, TKT, TLK1, TLL1, TMCC3, TMEM117, TMEM144, TMEM178A, TMEM178B, TMEM221, TMEM45A, TMEM45B, TMEM86A, TMOD2, TMPO, TMPRSS11E, TMPRSS15, TMTC4, TMX4, TNFSF8, TNIP3, TP53I11, TP53INP1, TPM2, TREM2, TRIB1, TRIM15, TRIM16, TRIM58, TRIM7, TRUB1, TSHB, TTBK2, TTC38, TUBB2B, TUG1, TXNDC2, TXNRD1, U2AF1, UBALD1, UCHL1, UPB1, UPK1B, VASH1, VEPH1, VGLL1, VGLL3, VMA21, VPS50, VXN, WDR6, WDR72, WDR86, WFDC1, WFDC6, WIF1, WNK2, WNK4, XXYLT1, XYLB, YOD1, ZBTB16, ZDHHC12, ZFHX4, ZFP36L2, ZFPM2, ZFX, ZIK1, ZNF384, ZNF396, ZNF467, ZNF546, ZNF549, ZNF836, ZSCAN4
Column: JCMM-28-e70107-s005.xlsx-Sheet1-Gene

Paper: PMC11440088 (part 1 of 3)
